Gene lists read by software from the paper's tables and supplementary files (Rummagene). Names were converted to human gene symbols, whatever the organism studied; row order is not kept.

Genes (7): KCNH2, KCNH7, KCNH3, KCNH1, KCNH6, KCNH5, ELK1
Column: ijms-22-01249.nxml--Calcium_Sodium-Activated
Caption: (KV), (2) calcium-activated (KCa), (3) two/tandem-pore domain (K2P) subgroup, (4) inwardly rectifying (KIR) subgroup. **Table 1**  Families of Potassium ChannelsKCNJ1KCNJ10KCNJ15KCNJ2KCNJ4KCNJ3KCNJ5KCNJ9KCNJ11

Genes (9): KCNH5, KCNH6, KCNH1, KCNH3, KCNH4, KCNF1, KCNH8, KCNH7, KCNH2
Column: ijms-22-01249.nxml--Two-Pore_Domain

Genes (10): KCNT1, KCNT2, KCNU1, KCNN1, KCNK17, KCNMA1, KCNN4, KCNK1, KCNN3, KCNN2
Column: ijms-22-01249.nxml--Unnamed_5

Genes (12): KCNK9, KCNK7, KCNK6, KCNK10, KCNK16, KCNJ13, KCNK3, KCNK15, KCNK2, KCNK5, KCNK13, KCNK12
Column: ijms-22-01249.nxml--Unnamed_7

Genes (17): KCNJ12, KCNK2, KCNK4, KCNJ18, KCNK5, KCNK12, KCNK15, KCNJ16, KCNK13, KCNK16, KCNK10, KCNK6, KCNJ14, KCNK9, KCNK3, KCNK7, KCNJ6
Column: ijms-22-01249.nxml--Unnamed_8

Genes (6): KCNJ6, KCNJ8, KCNJ14, KCNJ12, KCNJ18, KCNJ16
Column: ijms-22-01249.nxml--Unnamed_9

Genes (8): KCNJ2, KCNJ4, KCNJ9, KCNJ5, KCNJ1, KCNJ11, KCNJ15, KCNJ3
Column: ijms-22-01249.nxml--Unnamed_10

Genes (9): KCNJ4, KCNJ2, KCNJ9, KCNJ15, KCNJ11, KCNJ1, KCNJ3, KCNJ10, KCNJ5
Column: ijms-22-01249.nxml--Unnamed_11

Paper: PMC7865894
